Paper: PMC9588199 (part 1 of 3)
Gene lists read by software from the paper's tables and supplementary files (Rummagene). Names were converted to human gene symbols, whatever the organism studied; row order is not kept.

Column: NIHMS1839197-supplement-2.xlsx-Table_S1A-Unnamed_1
Caption: features of S4 cells are genes associated with non-sensory epithelium cells (Figures S1B–S1D and **Table S1A**)
Genes (192): ACBD7 ACTB ADGRG6 AGPAT3 AGR2 AGR3 AGRN ALDH1A3 ANGPTL1 ANOS1 ANTXRL ANXA11 ANXA2 ANXA8 APLP2 APP ARHGEF28 ASB9 ATP1B3 B3GAT2 B4GALT4 BRICD5 BSG BTG1 C2CD4A CADM1 CCND1 CD151 CD81 CDC14A CDO1 CERS4 CGNL1 CLCA2 CLDN1 CLDN8 CLDN9 CNN3 COBLL1 COL11A1 COL14A1 COL4A4 COL8A2 COL9A1 COLEC12 COMT COPG2 CPAMD8 CSRP2 CTSV CYP1B1 CYP2D6 DBI DDIT4 DKK3 DSG2 DUSP1 EBF3 EFHD1 EGFL6 EGFR EGR1 EPAS1 EPB41L2 EPCAM EZR F3 FADS2 FLNB FOS FRZB GAS2 GCHFR GFPT2 GGT1 GIGYF2 GJB2 GJB6 GPR37L1 GSN GSTA2 HEG1 HES5 HEYL HHATL HTRA1 ID1 ID2 IDH1 IFITM3 IGFBP7 INPP5B IRF6 ISLR ITGA2 ITGB8 JAG1 JUN KCNJ16 KIF19 KRT19 KRT7 LAMP2 LCAT LFNG LITAF LPAR1 LRRC8D LTBP1 MATN4 MDK MLC1 MMP2 MPZL2 NDRG1 NECTIN3 NFIB NIBAN2 NMRAL1 NOTCH1 OTOA OTOGL OTOL1 OTOP1 P4HB PAK1 PAPSS1 PCDHGC3 PDGFRL PDIA4 PGM1 PHLDA1 PIM3 PLD1 PLIN2 PLOD2 POF1B PRSS35 PSAP PTMS QSER1 RBBP8 RBM47 RHPN2 RRM1 S100A6 SALL3 SCG5 SCRG1 SDC2 SEMA7A SERPINE2 SERPINF1 SERPINF2 SERPINH1 SESN1 SF3B3 SH3BGRL SLC1A3 SLC35F1 SMARCA2 SMARCC1 SMOC2 SORL1 SOX10 SOX8 SOX9 SPARC SPECC1L SPOCK1 SPPL2A SPRY1 SPRY2 SULF2 SYNE2 SYNM TECTA TGFB2 TIMP2 TMEM123 TMOD3 TMSB4X TTLL10 UACA UMODL1 UXS1 VEPH1 VILL WASHC2C WLS ZBTB20 ZHX3

Column: NIHMS1839197-supplement-2.xlsx-Table_S1A-Unnamed_7
Caption: features of S4 cells are genes associated with non-sensory epithelium cells (Figures S1B–S1D and **Table S1A**)
Genes (1056): AARSD1 ABCA5 ABCF2 ACADL ACAT1 ACO2 ACOT13 ACOT7 ACP1 ACSL3 ACSL4 ACTG1 ACTR6 ACYP1 ADAM23 ADGRV1 ADIPOR1 ADPRH ADPRHL1 AFDN AFG3L2 AFTPH AGBL4 AHSA1 AIFM1 AIMP2 AK1 AK8 AKAP9 AKNAD1 AKT3 ALDH9A1 AMIGO2 AMPH AMY2A ANKRD24 ANKRD44 ANKRD46 ANO2 ANP32A ANXA4 AP2A2 AP2M1 AP3B2 AP3D1 AP3M2 AP3S1 AP3S2 APBA1 APEH APOO ARF1 ARFGEF1 ARFGEF2 ARFRP1 ARGLU1 ARL1 ARL13B ARL14EP ARL2BP ARL6 ARL6IP1 ARL6IP5 ARNT ARPC2 ARPC4 ARPC4-TTLL3 ARPP19 ATG3 ATG4A ATP1A1 ATP1B1 ATP2B1 ATP2B2 ATP5F1C ATP5F1D ATP5IF1 ATP5MC1 ATP5MC3 ATP5MF ATP5MK ATP5PB ATP5PD ATP5PF ATP5PO ATP6AP2 ATP6V0A1 ATP6V0B ATP6V0C ATP6V0D1 ATP6V0E2 ATP6V1B2 ATP6V1C1 ATP6V1D ATP6V1E1 ATP6V1G1 ATP6V1H ATP8B1 AVL9 B3GLCT B4GALNT3 BAALC BAG3 BAG5 BAIAP2L2 BASP1 BCAS2 BCL7A BDNF BEGAIN BLTP1 BMP2 BRSK2 BTBD10 BTF3 BUD31 BZW1 C1GALT1C1 C1QBP C1QTNF4 CAB39L CABP1 CACFD1 CACNA1D CACNB2 CACYBP CADM2 CALB2 CALM1 CALM2 CAMK1D CARHSP1 CAST CASZ1 CBLN2 CCDC107 CCDC177 CCDC25 CCDC39 CCDC90B CCNDBP1 CCSER1 CCT2 CCT4 CCT5 CCT6A CCT7 CCT8 CCZ1 CDCP2 CDH23 CDK17 CDK5RAP2 CDKL1 CDKL2 CEBPZ CEP350 CERKL CERS5 CETN2 CFAP126 CFAP144 CFAP20 CFAP251 CFAP43 CFAP45 CFAP52 CFAP61 CFAP74 CGRRF1 CHCHD1 CHCHD3 CHGA CHGB CHMP2A CHMP3 CHMP4B CHMP5 CHN1 CHRNA1 CHRNA10 CHRNA9 CHST9 CIB3 CISD1 CITED4 CKB CLCN1 CLIC5 CLN6 CLRN2 CLTA CLTB CLXN CMAS CNIH1 CNKSR2 COA3 COL13A1 COMMD1 COMMD2 COPE COPS2 COPS5 COPS8 COPS9 COQ2 COQ6 COQ7 COQ9 COX19 COX20 COX4I1 COX5A COX6A1 COX6C COX7A2 COX7A2L COX7C COX8A COXFA4 CPEB4 CPZ CRABP1 CRCP CREB5 CREBL2 CREG2 CRIP2 CRYBA4 CSPP1 CSRNP3 CSTF2 CTBP2 CTH CTNNBL1 CUTA CWC15 CWC27 CXCL14 CYB5B CYCS CYP51A1 DACH2 DARS1 DAW1 DCDC2 DCLK1 DCLK2 DCTN3 DCTN6 DDRGK1 DDX1 DDX19B DDX31 DDX49 DENND5B DENR DERA DGCR6L DGKI DGKZ DIABLO DLD DLG2 DLK2 DNAAF11 DNAAF6 DNAH5 DNAI1 DNAI2 DNAJA1 DNAJA2 DNAJA4 DNAJB13 DNAJB14 DNAJB6 DNAJC12 DNAJC15 DNAJC18 DNAJC5B DNAL4 DNER DNPEP DOCK3 DOHH DOLPP1 DOT1L DPCD DPF3 DPP6 DPP7 DPY30 DRC11 DRC8 DRG1 DTD1 DTNBP1 DUSP19 DYDC1 DYNC2I1 DYNLL2 DYNLRB1 DYNLT1 DYNLT2B DYNLT3 DYTN EBAG9 EBNA1BP2 EFCAB10 EFCAB6 EFHC1 EIF2B2 EIF2B3 EIF2S3 EIF3D EIF3E EIF3I EIF4A3 ELAVL1 ELFN1 ELMOD1 ELOC ELOVL2 ELOVL4 EMC2 EMC3 EML5 ENDOG ENPP4 ENSA EPB41 EPRS1 EPS8L2 ERC2 ERH ERICH3 ERP29 ESPN EXOC1L EXOSC1 EXOSC2 EYS FAF2 FAIM2 FAM107A FAM107B FAM114A2 FAM32A FAM3C FARSB FASTKD4 FBRSL1 FBXL5 FBXO28 FBXO32 FDFT1 FDPS FEZ2 FGF10 FGFR2 FH FIP1L1 FKBP1B FKBP3 FKBP4 FKBP7 FMR1 FSCN2 FXR1 G3BP2 GABARAPL2 GADL1 GAL3ST1 GALNT9 GATD1 GCC2 GDI2 GEMIN2 GET1 GFI1 GGCT GIPC3 GLRX3 GLT8D1 GLTP GMPPB GNG10 GOLGA3 GOLGA4 GPAT3 GPC3 GPN3 GPR78 GPR85 GPS1 GPX2 GRAMD1B GRAMD1C GRAMD2B GRIA2 GRTP1 GRXCR1 GSTO1 GTF2B GTF2H5 GTPBP10 H2AZ1 HACD1 HAT1 HECTD3 HERC2 HIBADH HIGD1A HIKESHI HIPK2 HIPK3 HK1 HLF HMOX2 HNRNPA2B1 HNRNPA3 HNRNPDL HOMER2 HPRT1 HRAS HSPA2 HSPA4L HSPA9 HSPB9 HSPE1 HSPH1 HYDIN IDH3B IER3IP1 IFT22 IFT43 IFT46 IFT52 IFT54 IFT57 IGSF21 IK ILF2 IMMT ING4 INPP5F IPO13 IQUB IRX2 ISCA2 ITPA IWS1 JAG2 JKAMP JPT1 KARS1 KCNA10 KCNA3 KCNA4 KCNAB1 KCNAB2 KCNB2 KCNJ2 KCNK1 KCNMA1 KCNQ2 KHDRBS3 KIAA0232 KIAA0408 KIAA1210 KIAA1549 KIF1A KIF5B KIFAP3 KLC1 KLHDC2 KMT2C KRR1 LDB3 LDHA LEKR1 LEPROTL1 LGALSL LHFPL4 LHFPL5 LHX3 LIAS LINGO3 LMO7 LNPK LNX1 LOXHD1 LPGAT1 LRGUK LRRC73 LRRN1 LRTM2 LRTOMT LSAMP LSM3 LTA4H LTK LUC7L3 LYPLA2 LYSMD2 LYST MACROH2A1 MAD2L2 MADD MAGOH MANF MAP1A MAP1B MAP1LC3A MAP2K1 MAP4 MAP7D3 MAPK8IP3 MARCHF5 MBIP MCRIP1 MCTS1 MCUB MDH1 MDH2 ME1 MED12L MED30 MED6 MFSD1 MIEN1 MINDY4B MLF1 MLF2 MMD MOB4 MORN5 MPC1 MPV17L2 MPZL3 MRPL14 MRPL15 MRPL18 MRPL19 MRPL20 MRPL23 MRPL27 MRPL28 MRPL34 MRPL35 MRPL41 MRPL42 MRPL47 MRPL48 MRPL57 MRPL9 MRPS16 MRPS27 MRPS5 MRPS6 MSMO1 MTCH2 MTCL3 MTF2 MTFR1 MTFR1L MTSS1 MTX2 MYCBP MYO16 MYO3B MYO6 MYO7A MYT1 MZT1 NAA20 NAE1 NAPB NARS1 NBEAL1 NCKAP5 NDFIP1 NDUFA1 NDUFA10 NDUFA12 NDUFA13 NDUFA5 NDUFA7 NDUFA8 NDUFA9 NDUFAB1 NDUFAF4 NDUFAF7 NDUFB10 NDUFB3 NDUFB5 NDUFB6 NDUFB7 NDUFB8 NDUFS1 NDUFS2 NDUFS3 NDUFS4 NDUFS5 NDUFS6 NDUFS7 NDUFS8 NDUFV1 NDUFV2 NDUFV3 NECAB3 NECAP1 NEDD4 NELL1 NEURL1 NEXMIF NFASC NHERF2 NINJ1 NKAIN4 NKIRAS1 NMB NME1 NME2 NME7 NMNAT2 NMRK2 NONO NPHP3 NPTN NREP NRXN3 NSG2 NTM NTPCR NUDC NUDCD3 NUDT9 NUP37 NUTF2 NXN OAT OAZ1 OCM ODAD2 ODAD4 OGFOD1 OGT OLA1 OLFM1 OMA1 OPCML ORMDL1 OSBPL11 OSBPL1A OSBPL6 OSCP1 OSTC OTOF OTUB1 OTUD7A P2RX6 PACC1 PACRG PAICS PAK3 PALLD PANK2 PARK7 PARP6 PAX2 PCCB PCDH15 PCDH20 PCDH9 PCID2 PCLO PCSK2 PCSK5 PDE1C PDE6D PDHA1 PDHB PDRG1 PDZD11 PES1 PEX10 PFKL PFKP PGK1 PGM2L1 PGRMC1 PHB2 PHF14 PIGS PITPNA PITPNM2 PJVK PKIG PLCXD3 PLEKHB1 PLEKHB2 PLS1 PLS3 PLSCR5 PMPCB PNISR PNN PODXL2 POLDIP2 POLR1D POLR2C POLR2E POLR2J PPA1 PPA2 PPID PPP1R14D PPP1R7 PPP2R5E PRDX3 PRDX6 PRELID1 PRELID3A PRKAR1B PSD3 PSMA1 PSMA2 PSMA3 PSMA4 PSMA6 PSMA7 PSMB1 PSMB2 PSMB3 PSMB4 PSMB7 PSMC1 PSMC2 PSMC3 PSMC6 PSMD12 PSMD14 PSMD4 PSMD9 PSME3 PSME3IP1 PTBP3 PTGES3 PTK2 PTPA PTPN3 PTPRQ PTPRT PTPRZ1 PXDC1 PXK PXMP4 RAB11A RAB11FIP1 RAB11FIP4 RAB14 RAB15 RAB18 RAB36 RAB3C RAB3IP RAB6A RAB7A RAB8A RABL6 RALGPS2 RALY RAMAC RAN RARB RASAL2 RASD2 RASL11B RAVER2 RBBP4 RBKS RBM24 RBM38 RBM45 RBM5 RERG REXO2 RGS12 RGS2 RIC1 RIMBP2 RIMS2 RNF103 RNF123 RNF220 RNF224 ROGDI ROPN1L RORA RPA3 RPE RPGR RPL22L1 RPL7L1 RPS27L RPS6KA5 RRAD RSPH1 RSPH9 RSRP1 RTF1 RTF2 RUNX1T1 SALL1 SAMM50 SCG2 SCG3 SCHIP1 SCLT1 SCN3B SDCBP SDF2 SDHA SDHAF3 SDHAF4 SDHB SDR42E2 SEC11C SEC13 SEC22A SEC22B SEC23B SEH1L SELENOK SELENOS SELENOT SEMA6A SERINC1 SERPINI1 SF3B6 SFXN3 SGCB SGCG SH2D4B SH3BGRL3 SH3GL2 SH3GLB2 SH3PXD2A SHTN1 SIK1 SIPA1L2 SKA2 SKIC8 SLC17A5 SLC17A6 SLC17A8 SLC25A14 SLC25A22 SLC25A3 SLC25A5 SLC25A6 SLC35A4 SLC35G1 SLC38A1 SLC39A11 SLC4A8 SLC7A14 SLC9A7 SLC9A9 SMAP2 SMARCE1 SMDT1 SMPX SNAP91 SNF8 SNRPD3 SNX12 SOD1 SOD2 SPAG1 SPATA17 SPECC1 SPEF2 SPG7 SPOCK3 SPRYD7 SPTAN1 SQLE SQSTM1 SRD5A1 SREBF2 SRSF1 SRSF3 SRSF5 SRSF7 SS18L2 SSU72 ST13 ST8SIA6 STARD10 STARD4 STK16 STK39 STRBP STX12 SUCLA2 SUGT1 SULF1 SUMO1 SYAP1 SYN3 SYNGR1 SYNJ2 SYNRG SYS1 SYT14 TAFA4 TANC2 TAX1BP1 TBC1D14 TBC1D19 TBCA TCHP TCP1 TEKT1 TEKT4 TFPI THAP4 THOC7 THUMPD3 TIAL1 TIMM17A TIMM23B TIMM8A TIPE1 TIPRL TJAP1 TM2D2 TMBIM4 TMC1 TMCC2 TMEM106B TMEM108 TMEM117 TMEM120A TMEM185A TMEM203 TMEM223 TMEM229B TMEM254 TMEM255B TMEM35A TMEM53 TMEM60 TMEM9 TMEM9B TMF1 TMIE TMPRSS3 TMPRSS7 TMTC4 TMX2 TNIP1 TNNC2 TOGARAM1 TOM1 TOMM7 TOX2 TPI1 TPM1 TRA2A TRAFD1 TRAPPC2 TRAPPC2L TRAPPC3 TRAPPC4 TRAPPC6B TRIAP1 TRIB2 TRIB3 TRIM71 TRMT61A TRRAP TRUB1 TSG101 TSPAN13 TSPAN15 TTC28 TTC7A TTC8 TTYH3 TUBB4B TULP4 TUSC3 TVP23B TWF2 TXNDC15 UBA2 UBE2D1 UBE2H UBE2L3 UBE2N UBE2V1 UBE2V2 UBQLN1 UBXN2A UCHL1 UCHL5 UHRF2 UNC50 UQCR10 UQCR11 UQCRB UQCRC1 UQCRC2 UQCRFS1 UQCRQ USH1C USH2A USP10 USP33 USP46 VAMP4 VAMP7 VAPA VAPB VAV3 VCP VMA12 VMP1 VPS25 VPS29 VPS33A VPS45 VPS54 VTI1A WASHC3 WBP2 XIRP2 XPNPEP1 XRN2 YBX1 YBX3 YIPF1 YIPF3 YRDC YWHAB ZBBX ZC3H11A ZCCHC17 ZMPSTE24 ZMYND10 ZNF385B ZSWIM7

Column: NIHMS1839197-supplement-2.xlsx-Table_S1A-Unnamed_12
Caption: features of S4 cells are genes associated with non-sensory epithelium cells (Figures S1B–S1D and **Table S1A**)
Genes (132): ACBD7 ACTB ADGRG6 AGPAT3 AGR3 AGRN ALDH1A3 ANGPTL1 ANTXRL ANXA2 APLP2 APP ARHGEF28 B4GALT4 BRICD5 BSG BTG1 CCDC80 CD151 CDH2 CDO1 CERS4 CGNL1 CLCA2 CLDN1 CLDN9 CLSTN1 COBLL1 COL11A1 COL14A1 COL4A4 COL8A2 COL9A1 COLEC12 COMT CPAMD8 CSRP2 CTBS CTSV CYP1B1 CYP2D6 DKK3 DNAJC3 DSG2 EFHD1 EGFL6 EPAS1 EPCAM F3 FADS2 FLNB FRZB FSTL1 GAS2 GGT1 GIGYF2 GJB2 GJB6 GPR37L1 GSN HEG1 HES5 HEYL HHATL HSP90B1 HTRA1 IFITM3 IGFBP7 ITGA2 ITGA6 ITGB8 JAG1 KCNJ16 KRT7 LAMP2 LCAT LGMN LPAR1 LRPAP1 MATN4 MDK MLC1 MMP2 MPZL2 NFIB NMRAL1 NOTCH1 OTOA OTOGL OTOL1 OTOP1 P4HB PAK1 PAQR8 PCDHGC3 PDGFRL PDIA4 PLD1 PLOD2 POF1B PRSS35 PSAP PTPRF RBBP8 S100A6 SALL3 SCG5 SCRG1 SERPINE2 SERPINF1 SERPINF2 SF3B3 SH3BGRL SLC1A3 SLC35F1 SMARCC1 SMOC2 SORL1 SOX8 SOX9 SPARC SPECC1L SULF2 SYNE2 SYNM TECTA TGFB2 TIMP2 TMEM123 TMSB4X UXS1 VCAN

Column: NIHMS1839197-supplement-2.xlsx-Table_S1A-Unnamed_18
Caption: features of S4 cells are genes associated with non-sensory epithelium cells (Figures S1B–S1D and **Table S1A**)
Genes (980): ABCA5 ABCF2 ACADL ACAT1 ACKR3 ACOT7 ACP1 ACSL4 ACTG1 ACTR6 ACYP1 ADGRV1 ADIPOR1 ADPRH ADPRHL1 ADRM1 AFDN AGBL4 AHSA1 AIFM1 AIMP2 AK1 AK2 AKAP8L AKAP9 AKNAD1 AKT3 ALDH9A1 AMPH AMY2A ANAPC16 ANKRD24 ANKRD44 ANKRD46 ANO2 ANP32A ANXA4 AP2A2 AP2M1 AP3B2 AP3D1 AP3S1 AP3S2 APBA1 APOO ARF1 ARFGAP3 ARFGEF1 ARFRP1 ARGLU1 ARL1 ARL13B ARL14EP ARL2BP ARL6 ARL6IP1 ARL6IP5 ARPC3 ARPC4-TTLL3 ARPC5 ARPP19 ATF4 ATG12 ATG3 ATP1A1 ATP1B1 ATP2B1 ATP2B2 ATP5F1C ATP5F1D ATP5F1E ATP5IF1 ATP5MC1 ATP5MC3 ATP5MG ATP5MK ATP5PB ATP5PD ATP5PF ATP5PO ATP6V0A1 ATP6V0B ATP6V0C ATP6V0D1 ATP6V0E2 ATP6V1B2 ATP6V1C1 ATP6V1D ATP6V1E1 ATP6V1G1 ATP6V1H ATP8B1 AVL9 BAALC BAG3 BAIAP2L2 BASP1 BCAP31 BCAS2 BCL7A BDNF BEGAIN BLTP1 BMP2 BRSK2 BUD31 BZW1 C1QBP C1QTNF4 CAB39L CABP1 CACNA1D CACNB2 CACYBP CADM2 CALB2 CALM1 CALM2 CAPZB CARHSP1 CAST CASZ1 CCDC107 CCDC12 CCDC177 CCDC25 CCDC90B CCNDBP1 CCSER1 CCSER2 CCT2 CCT4 CCT6A CCT7 CCT8 CDCP2 CDK17 CDK5RAP2 CDKAL1 CDKL1 CDKL2 CEP350 CEP85L CERKL CERS5 CETN2 CFAP126 CFAP144 CFAP20 CFAP251 CFAP43 CFAP52 CHCHD1 CHCHD3 CHGA CHGB CHMP2A CHMP3 CHMP4B CHMP5 CHN1 CHRNA1 CHRNA10 CHRNA9 CHST9 CIB3 CIMIP2A CIRBP CISD1 CITED4 CKB CLCN1 CLIC5 CLK1 CLN6 CLRN2 CLTA CLTB CLXN CNIH1 CNKSR2 COA3 COL13A1 COMMD10 COMMD2 COPE COPS5 COPS8 COQ2 COQ6 COQ7 COQ9 COX19 COX20 COX4I1 COX5A COX6A1 COX6C COX7A2 COX7A2L COX7C COXFA4 CPEB4 CPSF3 CRABP1 CRCP CREB5 CREG2 CRIPT CRYBA4 CSPP1 CSRNP3 CSTF2 CTBP2 CTNNBL1 CUL4A CUTA CWC15 CWC27 CXCL14 CYB5A CYB5B CYCS CYP51A1 DACH2 DARS1 DAW1 DCDC2 DCLK1 DCTN3 DCTN6 DDRGK1 DDX1 DDX17 DDX19B DDX49 DEGS1 DERA DIABLO DIXDC1 DLD DLG2 DLK2 DNAAF11 DNAAF6 DNAH5 DNAI1 DNAI2 DNAJA1 DNAJA2 DNAJA4 DNAJB13 DNAJB14 DNAJB6 DNAJC12 DNAJC15 DNAJC18 DNAJC5B DNAJC8 DNAL4 DNER DNPEP DOCK3 DOLPP1 DOT1L DPAGT1 DPCD DPF3 DPY30 DRC11 DRC8 DRG1 DTD1 DTNBP1 DUSP19 DYNC2I1 DYNLL2 DYNLRB1 DYNLT1 DYNLT2B DYNLT3 EBNA1BP2 ECHS1 EFCAB6 EFHC1 EFL1 EIF1AY EIF1B EIF2B2 EIF2B3 EIF2S3 EIF3D EIF3E EIF3G EIF3I EIF3M EIF4A2 EIF4A3 EIF4E2 ELFN1 ELMOD1 ELOC ELOVL2 ELOVL4 EMC2 EMC3 ENDOG ENPP4 ENSA EPS8L2 ERC2 ERH ERICH3 ERP29 ESPN EXOC7 EXOSC2 EYS FAF2 FAIM2 FAM107B FAM168B FAM32A FAM3C FARSB FBXL5 FBXO28 FBXO32 FBXO39 FDFT1 FDPS FEZ2 FGF10 FH FIP1L1 FKBP3 FKBP7 FMR1 FSCN2 FUBP1 FXR1 G3BP2 GABARAPL2 GADL1 GAL3ST1 GALNT9 GATD1 GCC2 GDI2 GEMIN2 GET1 GFI1 GGCT GIPC3 GLOD4 GLRX2 GLRX3 GLT8D1 GLTP GMPPB GNG10 GOT2 GPAT3 GPC3 GPN3 GPS1 GPX2 GRAMD1C GRAMD2B GRB10 GRIA2 GRTP1 GSTO1 GTF2B GTF2H3 GTF2H5 GTPBP4 H2AZ1 HADH HECTD3 HERC2 HIKESHI HIPK3 HK1 HLF HM13 HMGB3 HMOX2 HNRNPA2B1 HNRNPA3 HNRNPDL HNRNPH3 HNRNPM HPRT1 HRAS HSD17B7 HSPA2 HSPA4L HSPB9 HSPE1 HSPH1 HYDIN IDH3B IDI1 IER3IP1 IFT22 IFT43 IFT46 IFT52 IFT54 IGSF21 IK ILF2 IMMT ING4 INPP5F IP6K2 IQCK IQUB IRX2 ISCA2 ITGB1BP1 ITPK1 JKAMP JPT1 KARS1 KCNA10 KCNA3 KCNAB2 KCNJ2 KCNK1 KCNMA1 KCNQ2 KHDC4 KHDRBS3 KIAA0232 KIAA0408 KIAA1210 KIAA1549 KIF1A KIF5B KLC1 KLHDC2 KMT2C KRR1 LAS1L LDB3 LDHA LEPROTL1 LHFPL4 LHFPL5 LHX3 LIAS LINGO3 LOXHD1 LPGAT1 LRGUK LRRC73 LRRN1 LRTM2 LRTOMT LSAMP LTA4H LTK LUC7L3 LYPLA2 LYSMD2 LYST MACROH2A1 MAD2L2 MADD MAGOH MANF MAP1A MAP1B MAP1LC3A MAP1LC3B MAP2K1 MAP3K13 MAP4 MAPK8IP3 MAPRE1 MBIP MCFD2 MCRIP1 MCUB MDH1 MDH2 ME1 MEAF6 MED30 MED6 MICAL3 MIEN1 MINDY4B MLF1 MLF2 MMD MOB4 MORN5 MPC1 MPV17L2 MPZL3 MRPL10 MRPL14 MRPL15 MRPL17 MRPL18 MRPL20 MRPL27 MRPL28 MRPL34 MRPL41 MRPL42 MRPL47 MRPL48 MRPL57 MRPL9 MRPS11 MRPS16 MRPS17 MRPS27 MRPS31 MRPS6 MSMO1 MTCH2 MTCL3 MTF2 MTFR1 MTFR1L MTSS1 MTX2 MYDGF MYL12A MYO3B MYO6 MYO7A MZT1 NAA20 NAE1 NAPB NBEAL1 NCKAP5 NDFIP1 NDUFA1 NDUFA10 NDUFA13 NDUFA2 NDUFA5 NDUFA8 NDUFA9 NDUFAF4 NDUFB10 NDUFB3 NDUFB5 NDUFB8 NDUFS1 NDUFS2 NDUFS3 NDUFS4 NDUFS5 NDUFS6 NDUFS7 NDUFS8 NDUFV1 NDUFV2 NDUFV3 NECAB3 NECAP1 NELL1 NEURL1 NFASC NFYC NIFK NINJ1 NIPSNAP2 NKIRAS1 NMB NME1 NME2 NMRK2 NONO NOP56 NPHP3 NPTN NREP NRXN3 NSG2 NTM NTPCR NUDC NUDT9 NUTF2 OAT OAZ1 OCIAD1 OCM ODAD2 ODAD4 ODC1 OGFOD1 OGT OLA1 OLFM1 OPCML OPTN ORMDL1 OSBPL11 OSBPL1A OSBPL6 OSCP1 OSTC OTOF OTUB1 P2RX6 PABPC1 PACC1 PACRG PAIP2 PAK3 PARK7 PARP6 PCCB PCDH15 PCDH20 PCDH9 PCID2 PCLO PCSK2 PCSK5 PDE1C PDE6D PDHA1 PDHB PDRG1 PDZD11 PEX10 PGK1 PGM2L1 PGRMC1 PHB1 PHF14 PIGS PJVK PKIG PLCXD3 PLEKHB1 PLEKHB2 PLS1 PLS3 PLSCR5 PMPCB PNISR PNN PODXL2 POLR1D POLR2C POLR2E POMP PPA1 PPID PPP1CB PPP1R14D PPP1R7 PRDX3 PRDX6 PRELID3A PRKAR1B PSD3 PSMA1 PSMA2 PSMA3 PSMA4 PSMA5 PSMA6 PSMA7 PSMB1 PSMB2 PSMB3 PSMB4 PSMB7 PSMC1 PSMC2 PSMC3 PSMC6 PSMD12 PSMD14 PSMD4 PSMD6 PSMD9 PSME3 PSME3IP1 PTBP3 PTGES3 PTPN3 PTPRQ PTPRT PTPRZ1 PXK PXMP4 RAB11A RAB14 RAB15 RAB18 RAB1B RAB36 RAB3IP RAB5C RAB6A RAB7A RAB8A RABL6 RALGPS2 RALY RAMAC RAN RARB RASL11B RBBP4 RBFOX2 RBM24 RBM38 RBM5 RBMX RDH12 REXO2 RGS12 RGS2 RIMBP2 RNF103 RNF114 RNF20 RNF224 RNF7 ROGDI RORA RPA3 RPE RPL22L1 RPL7L1 RPS27L RPS6KA5 RRAD RSBN1L RSPH1 RSPH9 RSRP1 RTF1 RTF2 RTN4 RWDD4 SALL1 SAMM50 SAT1 SCAMP2 SCG2 SCG3 SCLT1 SCN3B SDCBP SDHA SDHAF3 SDHAF4 SDHB SDR42E2 SEC22B SEC23B SEH1L SELENOF SELENOK SELENOS SELENOT SERINC1 SERPINI1 SF3B6 SFXN3 SGCB SH2D4B SH3BGRL3 SH3GL2 SH3GLB2 SHTN1 SIK1 SIPA1L2 SKA2 SKIC8 SKP1 SLC17A6 SLC17A8 SLC25A14 SLC25A22 SLC25A3 SLC25A5 SLC25A6 SLC2A8 SLC35A4 SLC4A8 SLC7A14 SLC9A7 SLC9A9 SMAP2 SMARCB1 SMARCE1 SMDT1 SMIM19 SMPX SNAP91 SNF8 SNRPD3 SNX12 SOCS3 SOD1 SOD2 SPAG1 SPECC1 SPG7 SPOCK3 SPRYD7 SQSTM1 SRD5A1 SRI SRSF1 SRSF2 SRSF3 SRSF5 SS18L2 SSB SSBP1 SSBP3 SSR2 SSR3 SSU72 ST13 ST8SIA6 STARD10 STARD4 STK16 STX12 SUGT1 SUPT4H1 SYAP1 SYN3 SYNGR1 SYS1 SYT14 TAF13 TAFA4 TBC1D14 TBC1D19 TBL1XR1 TCHP TCP1 TFPI THAP4 THUMPD3 TIAL1 TIMM17A TIMM23B TIMM8A TIMMDC1 TIPE1 TJAP1 TM2D2 TMBIM4 TMC1 TMCC2 TMEM106B TMEM108 TMEM117 TMEM138 TMEM167A TMEM185A TMEM203 TMEM223 TMEM229B TMEM254 TMEM255B TMEM258 TMEM35A TMEM50B TMEM53 TMEM60 TMEM9 TMEM9B TMPRSS3 TMPRSS7 TMX2 TNIP1 TNRC6B TOM1 TOMM7 TPI1 TPM1 TRA2A TRAFD1 TRAPPC2 TRAPPC2L TRAPPC3 TRAPPC4 TRAPPC6B TRIAP1 TRIB2 TRIB3 TRIM8 TRMT61A TSG101 TSPAN13 TSPAN15 TSPO TTC7A TTLL12 TTYH3 TUBB4B TUBG1 TULP4 TVP23B TWF2 TXN TXNDC15 UBA2 UBE2B UBE2D1 UBE2D3 UBE2F UBE2H UBE2K UBE2L3 UBE2N UBE2V1 UBE2V2 UBXN2A UCHL1 UFSP2 UNC50 UQCR11 UQCRB UQCRC1 UQCRC2 UQCRFS1 UQCRQ USH1C USH2A USP33 USP46 VAMP4 VAPA VAPB VCP VDAC3 VHL VIM VMA12 VMP1 VPS25 VPS29 VPS33A VPS72 VTA1 VTI1A WASHC3 WBP2 WBP2NL WDR12 WSB1 XIRP2 XRN2 YBX1 YBX3 YIPF1 YIPF3 YTHDC1 YWHAB ZBBX ZC3H11A ZCCHC17 ZMPSTE24 ZMYND10 ZNF385B ZNF821 ZSWIM7

Column: NIHMS1839197-supplement-2.xlsx-Table_S1A-Unnamed_23
Caption: features of S4 cells are genes associated with non-sensory epithelium cells (Figures S1B–S1D and **Table S1A**)
Genes (247): ACBD7 ACSBG2 ACTB ADD3 ADGRG6 ADI1 AGMAT AGPAT3 AGR2 AGR3 ALDH1A3 AMY1A ANGPTL1 ANK3 ANOS1 ANTXRL ANXA11 ANXA2 APLP2 ARHGAP5 ARHGDIB ARHGEF28 ASB7 ASB9 ATP1B3 B3GAT2 B4GALT4 BAMBI BRICD5 BTG1 BTG2 C2CD4A CADM1 CBR1 CCND1 CD151 CD81 CD99L2 CDC14A CDK2AP1 CDO1 CEP41 CERS4 CETP CGNL1 CHKA CIB1 CLCA2 CLDN1 CLDN8 CLDN9 COBLL1 COL14A1 COL4A4 COL8A2 COL9A1 COLEC12 COMT COPG2 CPAMD8 CREB3L2 CSRP2 CTNNB1 CTSV CYP1B1 CYP2D6 DBI DDIT4 DHRS7 DIPK1C DKK3 DUSP1 DUSP6 EBF3 EFHD1 EGFL6 EGFR EGR1 EMB EPAS1 EPB41L2 EPCAM EPHA7 EZR F3 FADS2 FBXO9 FGFR1 FOS FRZB FUT8 GALNT6 GAS2 GBE1 GCHFR GFPT2 GGT1 GIGYF2 GJB2 GJB6 GPAM GPI GPR37L1 GPX1 GSN GSTA2 HEG1 HES5 HEY1 HEYL HHATL HS3ST1 HTRA1 ID2 IDH1 IFITM3 IGFBP7 IL34 INPP5B IRF6 ITGB8 JAG1 JUN KCNJ15 KCNJ16 KIF19 KIF1B KREMEN1 KRT19 KRT7 LAMP2 LCAT LFNG LITAF LRRC8C LRRC8D LTBP1 LYPD1 MATN4 MCL1 MDK METRNL MLC1 MMD2 MMP2 MPZL2 MYLIP NANS NEDD9 NFIB NIBAN2 NMI NMRAL1 NOTCH1 NR4A3 OTOA OTOGL OTOL1 OTOP1 P4HB PAK1 PAPSS1 PAQR8 PDGFRL PDIA3 PDIA4 PER2 PGM1 PHLDA1 PIM3 PLD1 PLIN2 PLOD2 POF1B PRPSAP1 PRSS35 PSAP PTMS RAB4A RASSF9 RBBP8 RBM47 REST RHPN2 ROBO2 RRM1 RTN1 S100A6 S1PR1 SALL3 SCG5 SCRG1 SDC2 SEC63 SEMA7A SERINC3 SERPINE2 SERPINF1 SERPINF2 SESN1 SF3B3 SH3BGRL SLC1A3 SLC23A2 SLC35F1 SMARCC1 SMIM14 SMOC2 SORL1 SOX10 SOX6 SOX8 SOX9 SPARC SPHK1 SPPL2A SPRY1 SPRY2 ST6GALNAC2 STON2 STOX1 SUFU SULF2 SYNE2 SYNM TBL1X TCF12 TECTA TGIF1 TMEM123 TMEM130 TMEM14C TMOD3 TMSB4X TSPAN6 TTLL10 TUBB2A TUBB2B UACA UMODL1 USP6NL UXS1 VEPH1 WASHC2C ZBTB20 ZCCHC24 ZHX3

Column: NIHMS1839197-supplement-2.xlsx-Table_S1A-Unnamed_29
Caption: features of S4 cells are genes associated with non-sensory epithelium cells (Figures S1B–S1D and **Table S1A**)
Genes (381): ABCA5 ABCF2 ACAT1 ACOT7 ACSL3 ACSL4 ADGRV1 ADIPOR1 ADPRH ADPRHL1 AFDN AFG3L2 AGBL4 AIFM1 AIMP2 AK1 AKAP9 AKT3 AMPH AMY2A ANKRD24 ANKRD44 ANO2 AP3B2 AP3D1 APBA1 ARFGEF1 ARL13B ARL6 ARL6IP1 ARL6IP5 ATP1A1 ATP1B1 ATP2B2 ATP6V0A1 ATP6V0B ATP6V0C ATP6V0D1 ATP6V0E2 ATP6V1B2 ATP6V1E1 ATP6V1G1 ATP6V1H ATP8B1 BAALC BAG2 BAG5 BAIAP2L2 BASP1 BDNF BLTP1 BMP2 BRSK2 C1QTNF4 CAB39L CABP1 CACFD1 CACNA1D CACNB2 CADM2 CALB2 CALM2 CARHSP1 CAST CASZ1 CCDC107 CCDC177 CCDC90B CCZ1 CDCP2 CDK17 CDK5RAP2 CDKL1 CERKL CERS5 CFAP126 CFAP144 CFAP43 CFAP52 CFAP61 CHGA CHGB CHRNA1 CHRNA10 CHRNA9 CHST9 CIB3 CISD1 CITED4 CKB CLIC5 CLN6 CLRN2 CLXN CNKSR2 COL13A1 COQ2 COX5A COX6A1 COX6C CPEB4 CRABP1 CREB5 CREG2 CRYBA4 CSPP1 CXCL14 CYB5B DAW1 DCDC2 DCLK1 DCTN6 DDX19B DGCR6L DLK2 DNAH5 DNAI1 DNAI2 DNAJA4 DNAJC12 DNAJC5B DNER DOCK3 DOT1L DPP6 DPP7 DPY30 DRC11 DUSP19 DYNLT1 EFCAB6 ELFN1 ELMOD1 ELOVL2 ELOVL4 ERC2 ERICH3 ERP29 ESPN EXOSC2 EYS FAIM2 FAM32A FAM3C FBXO32 FDFT1 FDPS FSCN2 GADL1 GALNT9 GFI1 GIPC3 GLTP GOLGA4 GPAT3 GPC3 GPX2 GRAMD1C GRAMD2B GRIA2 GRTP1 GSTO1 H2AZ1 HACD1 HSPB9 HYDIN IGSF21 INPP5F IRX2 KCNA10 KCNA3 KCNAB2 KCNB2 KCNJ2 KCNK1 KCNMA1 KCNQ2 KHDRBS3 KIAA0408 KIAA1210 KIF1A KMT2C LDB3 LHFPL4 LHFPL5 LHX3 LIAS LINGO3 LOXHD1 LPGAT1 LRGUK LRRC73 LRRN1 LRTM2 LRTOMT LSAMP LTK LYSMD2 MADD MAP1B MAP4 MAPK8IP3 MBIP MCUB MDH2 ME1 MINDY4B MMD MORN5 MRPL14 MRPL57 MSMO1 MTCL3 MTFR1 MTFR1L MYO3B MYO6 MYO7A NAE1 NAPB NCKAP5 NDUFA5 NDUFAF4 NDUFV1 NDUFV2 NECAB3 NELL1 NEURL1 NFASC NINJ1 NKIRAS1 NMB NME1 NME7 NPHP3 NPTN NRXN3 NSG2 NTM NTPCR NUP37 OAT OCM ODAD2 ODAD4 OLFM1 OMA1 OPCML ORMDL1 OSBPL11 OSBPL1A OSBPL6 OTOF PACRG PAICS PAK3 PARP6 PCDH20 PCDH9 PCLO PCSK2 PCSK5 PDE1C PEX10 PFKP PGM2L1 PGRMC1 PJVK PKIG PLCXD3 PLEKHB2 PLS1 PLS3 PLSCR5 PODXL2 PPA2 PPP1R14D PRKAR1B PSMA4 PSMC1 PSMC2 PTBP3 PTPRQ PTPRT PTPRZ1 PXMP4 RAB15 RAB36 RAB3IP RAB8A RABL6 RALGPS2 RALY RASAL2 RASL11B RAVER2 RBBP4 RBM24 RBM38 RGS2 RNF103 RNF224 RPL22L1 RRAD RSPH1 SALL1 SCG3 SCN3B SDR42E2 SERPINI1 SFXN3 SGCB SH2D4B SH3BGRL3 SH3GLB2 SHTN1 SKA2 SLC17A6 SLC17A8 SLC25A14 SLC39A11 SLC4A8 SLC7A14 SLC9A7 SLC9A9 SMAP2 SMARCE1 SMPX SNAP91 SOD2 SPAG1 SREBF2 ST13 STARD10 STARD4 SUCLA2 SYN3 SYNGR1 SYNRG SYT14 TBC1D14 TCP1 TFPI TIMM23B TIPE1 TMC1 TMCC2 TMEM185A TMEM223 TMEM229B TMEM255B TMEM35A TMEM53 TMEM60 TMEM9 TMPRSS3 TMPRSS7 TOM1 TOMM7 TRAPPC2L TRIB2 TRIB3 TRIM71 TRMT61A TSPAN15 TTC7A TTYH3 TWF2 UQCRC1 UQCRC2 UQCRQ USH2A USP33 USP46 VAMP7 VAPA VPS33A XIRP2 ZBBX ZMYND10 ZNF385B

Column: NIHMS1839197-supplement-2.xlsx-Table_S1A-Unnamed_34
Caption: features of S4 cells are genes associated with non-sensory epithelium cells (Figures S1B–S1D and **Table S1A**)
Genes (53): ACTB AHNAK2 ANXA2 ANXA8 BTG1 C4A CHST15 CLDN1 CLDN9 CNN3 CNP DDIT3 DUSP1 EGR1 EZR FADS2 FRZB GADD45A GADD45B GJB2 GJB6 GSTA2 LDAF1 LPAR4 LRRN4 MAFF NEK6 NFIB NFKBIA NINJ2 NR4A3 OASL OTOGL PLIN2 PTTG1IP RAB4A RARRES2 RBBP8 S100A6 SESN1 SLC35F1 SOX10 SOX5 SPRY1 SPRY2 TMSB4X TRPM3 TYMS UACA VGLL4 WLS ZBTB20 ZFAND2A

Column: NIHMS1839197-supplement-2.xlsx-Table_S1A-Unnamed_40
Caption: features of S4 cells are genes associated with non-sensory epithelium cells (Figures S1B–S1D and **Table S1A**)
Genes (304): ABCA5 ACOT7 ACSL4 ADGRV1 ADIPOR1 ADPRHL1 AFDN AGBL4 AGPAT4 AIFM1 AK1 AKAP9 AMY2A ANAPC13 ANKRD24 ANO2 AP2A2 AP3B2 AP3D1 APBA1 API5 APOO ARL13B ARL14EP ARL6IP5 ATP2B2 ATP5MC1 ATP5MK ATP5PB ATP6AP2 ATP6V0A1 ATP6V0B ATP6V0E2 ATP6V1G1 ATP8B1 BAALC BAIAP2L2 BDNF BEGAIN BRSK2 CABP1 CACNA1D CACNB2 CADM2 CALB2 CARHSP1 CAST CASZ1 CCDC107 CCDC177 CCDC39 CCDC90B CCT2 CCT4 CCT6A CCT7 CDK5RAP2 CERKL CFAP126 CHGA CHGB CIB3 CKB CLIC5 CLN6 CLRN2 CLXN COL13A1 COPS9 COX19 COX5A COX6C COX7A2 COX7B COX7C CRABP1 CRYBA4 CSPP1 CTSC CXCL14 DACH2 DAW1 DCDC2 DCLK1 DLG2 DLK2 DNAAF11 DNAH5 DNAI1 DNAJC12 DNAJC15 DNAJC5B DNER DOCK3 DPP7 DTD1 DUSP19 DYNLRB1 DYNLT1 DYNLT2B EFCAB6 ELFN1 ELMOD1 ENDOG EPHA5 ERC2 ERICH3 ERP29 ESPN EYS FAM107B FAM32A FBXO32 FGF10 FKBP1B FMR1 FSCN2 FXR1 G3BP2 GABARAPL2 GALNT9 GET1 GFI1 GIPC3 GLTP GPAT3 GPC3 GPX2 GRAMD2B GRIA2 GRTP1 HSPE1 IMMT INPP5F IRX2 KCNAB2 KCNB2 KCNJ2 KCNK1 KCNMA1 KCNQ2 KHDRBS3 KIAA0408 KIAA1210 KIF16B KIF1A KIF21A KRR1 LAMP1 LDB3 LHFPL5 LHX3 LIAS LPGAT1 LRGUK LRTM2 LRTOMT LSAMP LYSMD2 MAN2B2 MAP1B MBIP MCOLN3 MCRIP1 MCUB ME1 MICOS10 MINDY4B MORN5 MPC1 MRPL19 MRPL57 MRPS6 MTCL3 MYCBP MYO3B MYO6 MYO7A NAE1 NDUFA13 NDUFAF4 NDUFS6 NECAB3 NELL1 NEURL1 NFASC NMB NONO NPTN NRXN3 NSG2 NTM NUCKS1 OAZ1 OCM ODAD2 OLFM1 ORMDL1 OSBPL11 OSBPL1A OTOF P2RX6 PACRG PAK3 PCDH20 PCDH9 PCLO PCSK2 PFKL PGM2L1 PJVK PKIG PLCXD3 PLSCR5 PODXL2 PPP1R14D PRELID1 PSMA1 PSMA3 PSMA4 PTBP3 PTPN3 PTPRQ PTPRZ1 PYGB RAB15 RAB3IP RABL6 RALGPS2 RALY RAMAC RBM24 RBM38 RIMBP2 RNF224 ROPN1L RPA3 RPL27 RPL9 RSPH1 RTF1 SCG3 SCN3B SH3GLB2 SHANK2 SHTN1 SLC17A6 SLC17A8 SLC25A22 SLC35A4 SLC4A8 SLC7A14 SLC9A7 SLC9A9 SMC3 SMPX SNAP91 SOD1 SON SPOCK3 ST13 STARD10 STRBP SUGT1 SYN3 SYNGR1 SYNRG SYT14 TAFA4 TBC1D14 TBL1XR1 TCHP TCP1 TFPI THAP4 TIPE1 TMC1 TMCC2 TMEM106B TMEM120A TMEM229B TMEM254 TMEM255B TMEM35A TMEM60 TMEM9 TMPRSS3 TMPRSS7 TOM1 TRAPPC4 TRIB3 TSPAN15 TTC7A TUSC3 TWF2 TXNDC15 USH1C USH2A USP33 VAPA XIRP2 ZBBX ZFAND4 ZNF385B

Column: NIHMS1839197-supplement-2.xlsx-Table_S1A-Unnamed_45
Caption: features of S4 cells are genes associated with non-sensory epithelium cells (Figures S1B–S1D and **Table S1A**)
Genes (174): ABCA8 ACADSB ACTB ADAMTS1 ADD1 ADD3 ADPGK ALDH4A1 ANK3 ANXA11 ANXA6 AP3M1 APOA1 ATP1B4 ATP5PO BSND C1QTNF12 C1QTNF5 CCND2 CD164 CD276 CD63 CDC42EP1 CLCNKB CLMN CNN3 COCH COL9A3 COLEC12 COMMD8 CSMD3 CSRNP1 CSTB CTSA CTSZ DAP DCN DUSP5 ECHDC3 ECM2 EDEM1 EDNRA EFNB1 EGFR ELOVL1 EMP2 ENPP2 EPB41L1 EPB41L4B EPYC ERO1B ETFA EZR FABP3 FAR2 FBLN1 FHL2 FIBIN GADD45B GATA3 GEM GLUL GM2A GPX1 GSN GSR GSTK1 HBP1 HES4 HNMT HSPB7 IDH2 IFITM3 ILK INSIG1 ITGB1 ITPR1 JUP KCNE1 KCNE4 KDELR2 KLF6 LAMB1 LAMC1 LGALS3 LIMA1 LMX1A LPAR2 LY6E MAEA MAFB MAPK1IP1L MCRIP2 METRNL MORN4 MYH9 MYL9 NDUFB10 NECAB1 NMRAL1 NR2F2 NRBP2 NRIP3 OAF OLFML3 OTOR OTOS PCDH18 PCSK1 PEBP4 PLPP3 PLTP PMP22 PPFIBP2 PPIC PPL PRDX4 PRKCH PRRG1 PTGDS PTGES2 PTHLH PTMS PTPRN2 RAC1 RAMP3 RAP1A RARRES2 RGS11 RGS6 RNF130 S100A10 S100A6 SAT1 SCCPDH SDC2 SFRP2 SFT2D1 SGK1 SGMS2 SLC12A2 SLC25A30 SLCO1A2 SMIM14 SPIRE1 SPRY1 SRGAP3 SRPX SS18 SUCLG1 SULT1E1 SWAP70 TCF12 TFCP2L1 TIPARP TMEM100 TMEM255A TMEM61 TMSB15B TNFRSF11B TNMD TPPP TPRG1L TSC22D3 TSPAN1 TSPAN6 TSR3 TUBA4A TUBA4B UAP1L1 VASN VTN ZCCHC24 ZFHX4

Column: NIHMS1839197-supplement-2.xlsx-Table_S1A-Unnamed_51
Caption: features of S4 cells are genes associated with non-sensory epithelium cells (Figures S1B–S1D and **Table S1A**)
Genes (131): ACSL4 AKAP9 ATP6AP2 ATP8B1 BAALC BDNF BEGAIN CABP1 CADM2 CALB2 CD81 CDKL2 CERKL CHGA CHRNA1 CIB3 CLN6 CLTA CLXN CRABP1 CREG2 CRYBA4 CSRP2 CXCL14 DAW1 DLG2 DNAJA1 DNAJA4 DNAJB13 DNAJC5B DNER DOT1L DST DUSP19 EEF1A2 ELMOD1 ELOVL4 ESPN EYA4 FBXO32 FGF10 FSCN2 GAL3ST1 GALNT9 GFI1 GLTP GPX2 GRAMD1C HEXA IQGAP2 KCNA6 KCNAB2 KCNB2 KCNQ2 KHDRBS3 KIF21A LDB3 LHX3 LIAS LIMCH1 LPGAT1 LRGUK LRTOMT LSAMP MACF1 MAPK8IP3 ME1 MLF1 MORN5 MSI2 MYO6 MYO7A NELL1 NME1 OCM ODAD2 OSBPL11 OTOF OTOG PACRG PCP4 PGM2L1 PJVK PKIG PLS1 PLSCR5 PODXL2 PTBP3 PTPRQ PTPRZ1 RAB15 RAB36 RAB3IP RAB6A RBM24 RBM38 RIMBP2 RSPH1 RSPH9 RSRP1 RTN1 SALL1 SCG3 SCN3B SIX1 SLC17A8 SLC25A22 SLC4A8 SLC7A14 SLC9A9 SORBS2 STARD10 STOX1 SYN3 SYNE2 SYT14 TIMM17A TIPE1 TMCC2 TMEM255B TMEM35A TMEM60 TMPRSS3 TMPRSS7 TSPAN13 TUSC3 USH1C USH2A WSCD2 XIRP2 ZNF385B

Column: NIHMS1839197-supplement-2.xlsx-Table_S1A-Unnamed_56
Caption: features of S4 cells are genes associated with non-sensory epithelium cells (Figures S1B–S1D and **Table S1A**)
Genes (333): A4GALT ABCA5 ACOT7 ACSL4 ACTG1 ADCYAP1 ADGRV1 ADIPOR1 AFDN AGPAT4 AIMP2 AKAP9 AKNAD1 AKT3 AMIGO2 AMPH AMY2A ANKRD44 ANO2 ANXA4 AP2A2 AP3B2 AP3D1 APBA1 ARL13B ARL6IP1 ARL6IP5 ARNT ATP2B1 ATP5PB ATP6V0A1 ATP6V0B ATP6V0C ATP6V0D1 ATP6V0E2 ATP6V1B2 ATP6V1C1 ATP6V1G1 ATP6V1H ATP8A2 ATP8B1 B4GALNT3 BAALC BAG3 BAIAP2L2 BASP1 BEGAIN BMP2 BRSK2 BTNL2 CAB39L CABP1 CACNA1D CACNB2 CADM2 CALB2 CAMK1D CARHSP1 CAST CASZ1 CBLN2 CCDC25 CCDC90B CCT2 CCT4 CCT8 CDK5RAP2 CDKL1 CERKL CERS5 CETN2 CFAP52 CHGA CHGB CHN1 CHRNA9 CIB3 CISD1 CITED4 CKB CLCN1 CLCN3 CLIC5 CLN6 CLTB CMAS COL13A1 CRABP1 CREB5 CREBL2 CREG1 CREG2 CRYBA4 CSPP1 CUTA CXCL14 CYB5B DAW1 DCDC2 DENND5B DGKI DLG2 DNAJA4 DNAJC12 DNAJC5B DOCK3 DOT1L DPP6 DRC11 DUSP19 DYNLT1 EFCAB6 EIF4A3 ELFN1 ELMOD1 EMC2 EPHA5 ERC1 ERC2 ERP29 ESPN FAIM2 FAM107B FAM32A FARSB FBXO28 FBXO39 FHL3 FKBP1B FSCN2 FXR1 GADL1 GALNT9 GFI1 GLTP GPAT3 GPC3 GPR19 GPX2 GRAMD2B GRTP1 GSTO1 H2AZ1 HACD1 HNF1B HSPA12A HSPA2 HYDIN IER3IP1 IFT46 IGSF5 IK JPT1 KARS1 KCNA3 KCNJ2 KCNMA1 KCNQ2 KHDRBS3 KIAA0232 KIAA0408 KIAA1210 KIF1A KMT2C KRR1 LDB3 LDHA LDHB LHX3 LIAS LPGAT1 LRGUK LRTM2 LRTOMT LSAMP LTA4H LYSMD2 LYST MAP1A MAP1B ME1 MRPL57 MRPS6 MSMO1 MTFR1L MUC13 NCKAP5 NDUFS6 NDUFV1 NECAB3 NELFA NFASC NMB NPHP3 NPTN NSG2 NTM ODAD2 ODAD4 ORMDL1 OSBPL11 OSBPL1A OTOF OTOG P2RX6 PACRG PAICS PAK3 PCDH20 PCDH9 PCLO PCP4 PCSK2 PCSK5 PDE1C PDE4D PDHA1 PFKP PGM2L1 PGRMC1 PHF14 PITPNM2 PJVK PKIG PLEKHB1 PLEKHB2 PLS1 PLS3 PLSCR5 PMP22 PODXL2 PPID PRKAR1B PSD3 PSMA4 PSMC2 PTBP3 PTK2 PTN PTPRQ PTPRT PTPRZ1 RAB11FIP4 RAB15 RAB3IP RAB6A RAB8A RASAL2 RASD2 RASL11B RBM24 RBM38 RGS7 RIC1 RNF103 RNF2 RPS6KA5 RRAD RSPH1 RSPH9 RSPO3 SCG2 SCG3 SCLT1 SCN3B SELENOK SELENOS SERPINI1 SFXN3 SGCB SH3GLB2 SHTN1 SKOR2 SLC17A8 SLC35G1 SLC38A1 SLC4A8 SLC9A7 SLC9A9 SMARCE1 SMPX SNAP91 SOD1 SOD2 SPAG1 SPECC1 SPEF2 SPOCK3 SQSTM1 ST8SIA6 STARD10 STXBP5L SYN3 SYNGR1 SYT14 TAFA1 TBC1D14 TBC1D19 TEKT1 TFPI TIMM17A TIPE1 TMC1 TMCC2 TMEM117 TMEM120A TMEM185A TMEM255B TMEM35A TMEM60 TMPRSS7 TOGARAM1 TRAPPC2L TRAPPC4 TRMT61A TSPAN13 TSPAN15 TTYH3 TWF2 TXNDC15 UBXN2A UNC50 USH1C USH2A USP33 USP46 VAMP2 VAPA XIRP2 XKRX ZBBX ZMYND10 ZNF385B
